Paper: PMC11316291
Gene lists read by software from the paper's tables and supplementary files (Rummagene). Names were converted to human gene symbols, whatever the organism studied; row order is not kept.

Column: 12967_2024_5532_MOESM4_ESM.xlsx-Ark1-Additional_File_4_Table_S4
Genes (529): ERVK3-1 GPX8 PEX26 MS4A12 SLC22A23 MRAS CLCN5 LRRC66 RASSF2 MTHFD1L ABCG2 SLC15A1 NRG1 CPQ FAHD2B GRTP1 KCNJ3 P2RX5 HAAO DNAH5 CHP2 ALDH3A1 PPT1 GPR137B TIMP3 SLC28A2 ENPP7 MN1 SHD KLHL34 SGK3 TSPAN12 MARVELD3 MDM2 RIMKLB ADRA1D SLC30A4 SEPHS2 RAB11FIP3 ZMYND15 UGT2B15 SLC25A30 ZNF57 TMEM253 ACE NOTCH2 LRRC74B GRAP CELSR1 TIAM2 MDK TAT BTNL8 GGT1 FSCN1 DGKZ FEZ1 MCOLN1 ALDOB CD36 IFITM2 RHOQ SLC66A1 RSL24D1 ZNF189 CHST5 COG5 G0S2 TUBA8 UNC5CL LCA5 C1QTNF6 BTD REPS2 EPHA8 BACC1 TSPAN8 MMP15 LRRC19 SUSD2 SNCG BBS10 GSDME MGAM2 HSD17B11 GADD45G SERPINE3 CITED1 SCRIB CALB2 MYH4 UGT2B17 CPAP PFKFB2 IARS1 PSAT1 ACMSD APOL3 CLN5 CYP27C1 UGT2A3 TMEM150B HPGD SLC39A14 BMP8A SLC51B EMP3 UGT2B11 TBX6 PIK3R3 EVI2B ADAT2 STK10 TIAM1 ASNS DRAM1 ONECUT2 ADGRF5 SLC3A1 CASP5 CYP2C9 GAB1 KAZN PHGDH ANPEP ZBED2 IL3RA F3 NUDT16 P2RY4 CDHR5 CD70 ANKRD27 PKD1 APOA1 PCBD2 GDF15 DKK1 APOBEC3H H2BC12 SOWAHD PHLPP2 CYP3A4 CYSRT1 PTCHD4 SERPINA1 TMIGD1 FAM20A PKD1L2 CREB3L3 KLK7 PTPRM KCNG3 TP53I3 GJB4 NR1H4 RGS19 TMT1B SYNE3 CPE SULT1E1 BRINP3 SLC51A MYO1A CYP27A1 TRPC6 PAPSS2 SMPDL3A NRP2 NUPR1 OTULINL DEPDC7 TMEM82 MIPOL1 LCT NMNAT1 CR2 PHETA1 DISC1 LRRC75B C1QTNF12 CEACAM18 PLK2 DENND4A HHEX MARCHF3 MMRN2 PRR15L SLC2A5 UGT1A4 NAAA NCOA1 GIMD1 ENTPD7 PIWIL2 C8G ATP6AP1 LMTK1 CES2 SCEL SLC5A9 VPS13A CDC7 LGALS3 AGTPBP1 KCNQ4 ACOT11 PTGES3L-AARSD1 SRGAP2C SERPINB6 MYRFL POT1 AFAP1L2 GLTPD2 ULBP2 HMOX2 CITED2 TTC38 MUC17 CLN3 LIX1L IQCJ-SCHIP1 ACP2 CDKN2D TFF2 ANKRD40CL RNF224 YARS1 GIPC2 GJD3 SLC35D1 AQP11 SLCO2B1 PNLIPRP2 EXOC6B FGFR3 RBP2 RILP RASSF5 TBC1D9 RARRES2 GCNT4 DAB2 SLC7A5 STK17B SLC60A2 ERICH4 MGAM SLC26A3 GRHL3 ZSWIM4 PALM S100P ACBD5 ALPK3 KCTD15 CCDC170 GBA3 ENTPD5 RBKS GARS1 SLC5A11 CDC14A ZMAT3 SLC40A1 ACSL6 ISYNA1 FANCA EPHA10 CIDEB LAT2 SLC34A3 PSAPL1 TRPV6 SOX7 TSPAN1 ADH4 KCNT2 H4C8 CERS2 SLC17A8 COTL1 LAMA1 PLCB2 SLC39A13 SLC52A1 MLIP SLC9A3 TM4SF5 MTMR4 ARHGAP10 CYP2S1 MME F10 PUS10 PXDN MICAL1 MFSD2A SERPINA4 PBLD TMEM220 CDH17 PPARGC1A NRSN2 SHMT2 SLC5A1 PAFAH2 BPHL BTNL3 MTHFD2 NBPF10 ZNF185 IGFL2 UNC5A ITPRID1 STC2 SGCE ELK3 MYO7B CARD10 TNFSF9 GPD1 SULT1A2 APOA4 BMP2K DISP2 SERPINE1 CTSA ADI1 CALML4 MAN2A1 SLC43A2 PILRA GFER SDC4 LRATD2 SSBP3 FLNA P2RY1 CAV1 FABP2 PIP4K2B ACADS WNT11 ITM2B SMLR1 PTP4A3 SULT1B1 TRIM36 OSBPL3 TMC8 PHACTR3 ALDH1L2 ATP2B4 IDNK ACE2 SOWAHA EIF4EBP1 PDXP GLOD5 PDE5A SRGAP2B EFNA2 MGAT4A UGT1A1 IGSF23 PPIL3 TLDC2 WSCD1 PLA2G12B GDPD2 PLEKHS1 CRABP2 NUAK2 SI PON3 TM6SF2 GGT6 CXCL9 IDH2 ENTPD8 AGMO DTD1 TREH SIPA1 DNAH2 MB21D2 XPOT GRIP2 NAV2 GUCY2C NHERF4 ARHGAP33 EZH2 TMEM236 ABHD3 COL5A3 EPCAM AKAP19 SNAI2 RHOV TM4SF20 TNC TMEM198 RINL MS4A10 STN1 PORCN UGT2B7 FDXR SYT15 CNKSR3 PARVB SIAE YBX3 GREM1 GAS7 FBN2 PLAU PMP22 CDKN2A ITGBL1 DHRS11 SLC2A2 ALDH16A1 ADRB1 HMGA1 SPIN4 FGL2 TMEM265 APOB TPTEP2-CSNK1E TINAG EIF4EBP3 AJUBA CD163L1 TRPV3 ABCC2 DGAT1 GPATCH3 NPSR1 KIAA2013 PAQR3 CREG2 CYBRD1 ATF5 USH1G MTTP HSD17B2 FAM47E TCN2 SPRY2 PIP5K1B FLVCR2 RNASE1 MEP1A CDC42EP5 RUNDC1 JAK3 PSEN2 SELENOP ARHGEF26 AKR7L PJA1 CYP4X1 ZZEF1 MLXIPL CLRN3 EPS8L3 SGTB ADARB1 SLC1A1 CA1 TSPAN6 NBPF14 SHANK2 HSD3B1 GPT MTHFS CCDC74B ACY3 MISP APOC3 F8 EEF1A2 CYP2C19 MS4A8 FSTL1 WNT7B SLC36A1 PHLDB2 IL6R NHERF1 MS4A18 STRADB GNE HMCN2 SLC10A2 H4C15 KLHL29 TNNT1 GNS FMO5 MAST2 LYPD1 GLIS2 ADGRG7 DENND5B SLC7A9 LYPD8 RBP3 CA4 WIPF1 PROSER2 AOC1 NAGPA UGT1A3 RARG CDK2 ERAP2 SOX6 ZCCHC14 PPP2R2C ID1 SP4 C2CD2L KRABD1 UGT1A5 SLC38A2

Column: 12967_2024_5532_MOESM4_ESM.xlsx-Ark1-Unnamed_1
Genes (528): ACOT11 SIPA1 TSPAN6 CES2 BTNL3 TRPV6 CDC14A P2RY4 PHLPP2 PAQR3 COTL1 TMEM82 DISP2 HMCN2 RILP PUS10 PPARGC1A FLNA LRRC74B BTNL8 NRP2 ADARB1 TMEM150B EPS8L3 PEX26 MCOLN1 FBN2 ULBP2 CREB3L3 ADAT2 MLIP GIPC2 ARHGAP10 ANKRD27 SPIN4 SULT1A2 TIAM2 GNE XPOT AGMO MUC17 ALDOB ZCCHC14 TMEM220 UGT2A3 PJA1 GJD3 TMEM265 TSPAN1 TRPV3 TMEM198 DISC1 LRATD2 TUBA8 PTGES3L-AARSD1 SLC39A14 GBA3 PAPSS2 GLOD5 EEF1A2 CDK2 KCNG3 GPD1 ACSL6 ENPP7 AKAP19 SLC66A1 MDK SLC28A2 BTD CYP3A4 CPQ SNAI2 KLK7 SLC1A1 LGALS3 HSD17B11 NHERF1 GARS1 PTPRM SELENOP MISP SLC35D1 BPHL NRSN2 NR1H4 ENTPD8 HSD3B1 RUNDC1 RBP2 ANPEP SLC51A SYNE3 MS4A8 APOB SLC38A2 TSPAN8 ACY3 BACC1 MAST2 IDNK SLC9A3 PMP22 EPHA8 CCDC74B TBC1D9 LCT GRIP2 POT1 GFER AGTPBP1 MARVELD3 RBP3 TP53I3 ZBED2 UGT1A3 AJUBA P2RX5 ERAP2 IGSF23 PIP5K1B SULT1B1 PFKFB2 MMP15 IDH2 MYO7B MIPOL1 VPS13A ZZEF1 RHOV KCNT2 PPP2R2C ADRA1D GPX8 SIAE CPE TIMP3 SERPINE1 ZNF185 USH1G UGT2B17 SLC17A8 PTCHD4 SUSD2 PROSER2 SGTB FGFR3 CYP27A1 GDPD2 TNFSF9 SLC22A23 ADGRF5 MLXIPL SLC60A2 ABHD3 RAB11FIP3 MN1 NPSR1 TLDC2 TBX6 SI IQCJ-SCHIP1 SLC2A5 H4C15 SLC36A1 CRABP2 FSCN1 TTC38 UGT1A5 H4C8 ASNS FSTL1 HMGA1 PKD1 PON3 PLCB2 YBX3 LYPD1 TIAM1 GLIS2 CITED1 GLTPD2 PPT1 ALDH1L2 GNS STK17B NBPF10 OSBPL3 IGFL2 CDHR5 APOA1 MEP1A ACBD5 PKD1L2 KLHL34 CYP2C9 KIAA2013 TPTEP2-CSNK1E ALPK3 TFF2 CTSA BRINP3 SLC10A2 C1QTNF12 SLC5A1 DTD1 APOC3 CIDEB PLK2 TSPAN12 LRRC66 JAK3 LRRC75B NUAK2 SLC5A9 LMTK1 MFSD2A TMT1B RGS19 AQP11 P2RY1 ENTPD7 KAZN NAV2 FMO5 EMP3 CERS2 PLA2G12B C8G UGT2B7 SLC40A1 YARS1 WNT11 PLAU CLCN5 CITED2 CXCL9 NRG1 FAM20A GPATCH3 TINAG TMC8 ERVK3-1 MGAM2 GSDME PDE5A MS4A18 C1QTNF6 GRHL3 PIP4K2B MDM2 MICAL1 PSAPL1 DNAH5 SOWAHA SERPINA4 GRTP1 PALM ZNF57 PBLD CYSRT1 CDC7 EXOC6B ZMYND15 ADGRG7 IL6R MAN2A1 KCNJ3 LCA5 ZMAT3 PCBD2 TRPC6 PRR15L KRABD1 OTULINL STC2 CELSR1 ACE2 TMIGD1 APOA4 RHOQ CLN5 NAAA GDF15 PHLDB2 HMOX2 PAFAH2 GRAP UGT2B15 RNF224 PHACTR3 CHST5 ATP2B4 GPR137B NBPF14 MME TRIM36 SHD ADI1 MGAT4A S100P APOBEC3H GUCY2C UGT1A1 MMRN2 ALDH16A1 NAGPA ITPRID1 EFNA2 CDC42EP5 DENND4A EPHA10 ACMSD LRRC19 ZNF189 PSAT1 SLC5A11 NUPR1 RIMKLB CYP2S1 SLC51B SLC3A1 SGK3 SLCO2B1 ITGBL1 ENTPD5 UNC5A SDC4 CASP5 MYO1A CNKSR3 MGAM UGT2B11 ZSWIM4 CCDC170 CARD10 MRAS TREH GGT6 CD163L1 SLC25A30 SMPDL3A MS4A12 ANKRD40CL PORCN TM6SF2 GGT1 CHP2 ERICH4 CA4 CR2 UNC5CL APOL3 MYH4 ACADS SLC30A4 HPGD PIWIL2 SRGAP2C ACP2 FDXR SLC26A3 SMLR1 LAT2 NOTCH2 CLRN3 DEPDC7 FGL2 SSBP3 GREM1 SLC39A13 CAV1 DNAH2 RARG DAB2 FAM47E H2BC12 LYPD8 SOX6 STK10 PTP4A3 SLC7A5 CD70 ADH4 SLC52A1 UGT1A4 SPRY2 SCRIB CYP4X1 FANCA RARRES2 PPIL3 IARS1 MB21D2 SRGAP2B HAAO RBKS GAB1 DRAM1 GAS7 BMP8A PSEN2 SEPHS2 CDKN2A TMEM253 RNASE1 KCNQ4 F3 WIPF1 PHETA1 TMEM236 CYP27C1 MTMR4 LAMA1 CEACAM18 DENND5B COG5 CDKN2D NUDT16 FLVCR2 EVI2B IFITM2 EIF4EBP3 ATF5 CDH17 WSCD1 EIF4EBP1 PXDN MTHFD1L ARHGAP33 GJB4 EZH2 CLN3 KLHL29 ARHGEF26 ISYNA1 HHEX MARCHF3 SERPINA1 STN1 KCTD15 PHGDH DGKZ GPT GCNT4 MYRFL NHERF4 CALB2 DGAT1 GADD45G SHANK2 SLC34A3 TAT TCN2 ITM2B LIX1L REPS2 NMNAT1 ATP6AP1 SOWAHD CREG2 SLC2A2 PILRA SHMT2 SCEL SLC7A9 SLC15A1 AKR7L ONECUT2 AFAP1L2 CA1 MS4A10 SULT1E1 PNLIPRP2 NCOA1 CALML4 MTHFS ALDH3A1 CYP2C19 PARVB ABCG2 COL5A3 EPCAM CPAP IL3RA FAHD2B SGCE MTTP RINL FEZ1 ACE PDXP ADRB1 F10 STRADB ELK3 DHRS11 SLC43A2 WNT7B BMP2K SP4 F8 PLEKHS1 MTHFD2 HSD17B2 RASSF2 ABCC2 SERPINB6 G0S2 BBS10 CD36 SOX7 SYT15 SERPINE3 RASSF5 AOC1 SNCG DKK1 PIK3R3 TNC C2CD2L TM4SF5 RSL24D1 TNNT1 GIMD1 CYBRD1 FABP2 TM4SF20

Column: 12967_2024_5532_MOESM4_ESM.xlsx-Ark1-Unnamed_2
Genes (530): IARS1 SHANK2 KCTD15 PMP22 BBS10 NAAA PALM TIAM2 GARS1 CASP5 RILP ALDH1L2 SELENOP FLVCR2 LCA5 PHLDB2 P2RX5 SULT1E1 LCT WSCD1 TMEM253 GREM1 COL5A3 SLC52A1 FGL2 RASSF2 PAFAH2 ACE C8G SMPDL3A CREG2 HPGD MB21D2 BTNL3 STK10 CDKN2D ACY3 ZNF189 GIMD1 PIP4K2B PHLPP2 PRR15L PARVB TFF2 TRPV3 MDK SERPINB6 PROSER2 UGT2B17 NHERF1 TM4SF5 GJD3 SOX7 C2CD2L PLCB2 SIAE F10 GADD45G TSPAN1 IL3RA GGT6 ENTPD7 PNLIPRP2 BACC1 CIDEB SOX6 NUAK2 GNE EIF4EBP3 CRABP2 ADAT2 UGT2B11 SP4 KLK7 RBP3 TTC38 SLC5A9 STN1 PEX26 SLC39A13 TBC1D9 UGT1A4 ALPK3 TINAG TP53I3 NHERF4 KAZN PIWIL2 CHP2 TMEM236 CES2 MS4A10 ACSL6 PLA2G12B UGT2B15 FSTL1 TNNT1 SGCE AKR7L APOA1 MGAT4A SIPA1 SDC4 SLC43A2 KIAA2013 NRP2 POT1 ARHGAP33 GLTPD2 GIPC2 MICAL1 GDF15 SGTB RBKS WNT7B PKD1 KLHL29 GLIS2 LRRC66 AKAP19 ASNS PORCN NAGPA SHD MMRN2 ZBED2 TMIGD1 RNASE1 GPATCH3 ERICH4 G0S2 RSL24D1 SULT1B1 ADRA1D SERPINA4 WNT11 CYP2C19 MGAM TMEM265 MTHFD2 GDPD2 PPT1 NUPR1 GRIP2 SNAI2 LRRC75B PSAPL1 RARRES2 CDC7 SLC66A1 CALML4 FMO5 PLEKHS1 SLC35D1 BMP2K MS4A12 SOWAHD SLC39A14 CITED1 FAM47E CREB3L3 OSBPL3 CDC42EP5 TNC MTHFD1L DGAT1 HSD17B2 ENTPD5 HSD17B11 DHRS11 DISC1 CYP27A1 PHETA1 MLXIPL ABCG2 NRSN2 GBA3 FAHD2B PILRA SEPHS2 NMNAT1 ERVK3-1 NCOA1 SPRY2 MS4A8 PLAU GRTP1 CCDC74B AGMO ADGRF5 PUS10 SCRIB TMEM220 MME LRRC19 PSEN2 IDH2 TREH SLC60A2 PTCHD4 LRRC74B TSPAN8 FBN2 ERAP2 ZNF57 DTD1 CYP27C1 BTD MMP15 ULBP2 KCNT2 SERPINE3 HSD3B1 GAB1 HHEX CD36 SLC15A1 GRHL3 CA1 SLC7A5 TMEM82 IFITM2 AJUBA ABCC2 PTGES3L-AARSD1 TRPV6 SLC36A1 CPE ADI1 IQCJ-SCHIP1 SLC40A1 TSPAN6 KRABD1 ALDH3A1 TAT AQP11 TMEM150B ADRB1 CAV1 NBPF10 ATP2B4 SLC1A1 NOTCH2 CDKN2A CYP3A4 ACBD5 FEZ1 GJB4 AFAP1L2 GFER TRIM36 FGFR3 DNAH5 MARVELD3 RASSF5 MUC17 FDXR MARCHF3 APOC3 JAK3 ZZEF1 TM4SF20 ZMYND15 CLN5 TLDC2 ADARB1 PON3 IGSF23 SOWAHA TMC8 PTPRM MAST2 USH1G HMCN2 H4C15 WIPF1 LYPD8 XPOT SERPINE1 MYO1A COTL1 YARS1 DISP2 UGT1A3 RHOV FSCN1 SLC26A3 AOC1 TIMP3 PIP5K1B ONECUT2 EPHA8 UGT2A3 RUNDC1 GPX8 ANPEP SGK3 UGT1A5 ENPP7 APOL3 RAB11FIP3 CYP2C9 PDE5A CLCN5 SLC9A3 RARG DAB2 ACOT11 EZH2 EPCAM HMOX2 PTP4A3 ZMAT3 COG5 SHMT2 RNF224 STRADB NUDT16 EVI2B SRGAP2B CYBRD1 CYP2S1 GNS ENTPD8 SLC2A5 AGTPBP1 DEPDC7 MGAM2 ALDH16A1 NR1H4 CALB2 TMEM198 EIF4EBP1 BTNL8 DNAH2 CR2 PHACTR3 SPIN4 IDNK NBPF14 TBX6 STK17B LIX1L ADH4 SLC51B P2RY4 UGT1A1 ZCCHC14 OTULINL FAM20A CDH17 ACADS ISYNA1 ACMSD MYRFL H4C8 SLC22A23 GSDME GPT RBP2 EEF1A2 SLC2A2 SLC17A8 PAQR3 SLC7A9 PCBD2 SULT1A2 KLHL34 MYO7B FANCA APOA4 TNFSF9 PDXP CCDC170 SLC28A2 MS4A18 ANKRD40CL PHGDH MTMR4 H2BC12 ITM2B SLC3A1 SMLR1 DRAM1 SLC10A2 CD163L1 SLC34A3 MFSD2A PJA1 REPS2 SERPINA1 CLRN3 PBLD CYSRT1 STC2 RHOQ BRINP3 TM6SF2 C1QTNF12 TPTEP2-CSNK1E PPP2R2C TSPAN12 TIAM1 HMGA1 TCN2 ADGRG7 MTTP PKD1L2 NRG1 LGALS3 ARHGAP10 ITGBL1 CHST5 SLC38A2 TMT1B PAPSS2 ANKRD27 APOBEC3H EPS8L3 F3 KCNJ3 SLC5A11 PLK2 PPIL3 KCNQ4 SUSD2 RINL MDM2 ITPRID1 MLIP TRPC6 FABP2 SLC25A30 VPS13A PFKFB2 MIPOL1 MRAS CITED2 EMP3 PIK3R3 BPHL YBX3 RIMKLB ATP6AP1 CTSA ACP2 LAT2 RGS19 CYP4X1 MEP1A GLOD5 P2RY1 CLN3 CYP2B6 SSBP3 CPAP PXDN BMP8A MSANTD3-TMEFF1 SLC51A GGT1 MTHFS ACE2 GCNT4 GAS7 DKK1 ZNF185 GPD1 SYNE3 PSAT1 MN1 SLC30A4 GUCY2C TUBA8 UGT2B7 S100P MISP LMTK1 HAAO SLCO2B1 NAV2 CDK2 LYPD1 SRGAP2C ELK3 CDHR5 UNC5A FLNA APOB CEACAM18 PPARGC1A DENND5B LAMA1 C1QTNF6 IL6R SCEL MCOLN1 DENND4A SI NPSR1 F8 CELSR1 GRAP SYT15 SNCG EFNA2 CPQ MYH4 EPHA10 CA4 EXOC6B CERS2 MAN2A1 UNC5CL CXCL9 CD70 GPR137B IGFL2 CDC14A DGKZ CNKSR3 KCNG3 LRATD2 CARD10 ATF5 ABHD3 ARHGEF26 ZSWIM4 SLC5A1 ALDOB
